Paper: PMC13550767
Gene lists read by software from the paper's tables and supplementary files (Rummagene). Names were converted to human gene symbols, whatever the organism studied; row order is not kept.

Column: PHY2-14-e71098-s002.pdf-1-Subunit
Genes (12): COX4I1, COX4I2, COX5A, COX5B, COX6A1, COX6A2, COX7A2, COX7B, COX7C, MT-CO1, MT-CO2, MT-CO3
